Gene lists read by software from the paper's tables and supplementary files (Rummagene). Names were converted to human gene symbols, whatever the organism studied; row order is not kept.

Genes (94): ADGRG5, AIM2, ANKZF1, ARHGAP9, ARHGDIB, ARHGEF18, ARMH1, BATF, BCL11B, BLK, BTAF1, CBR3, CCDC14, CCL21, CD1D, CD247, CD53, CD79A, CHD7, CKB, CLDN15, CNOT1, COL4A1, COX7A1, CST7, CTIF, CXCL13, CYTH4, DERL3, DPYSL3, DSC2, ELF1, ESAM, FADS1, FCER2, FCHO1, GPSM3, HEYL, HLA-DOA, HTRA1, ICOS, IKZF1, IL10RA, IRF8, ISG20, KCTD9, LARP6, LCP1, LEF1, LRCH4, LTF, MAP4K1, MCOLN2, MIS18BP1, MZB1, NHERF1, NIBAN3, OAS2, PAN3, PASK, PHLDA3, PIK3IP1, PLAAT3, PLAC8, PLPP5, PNOC, POP7, PPFIBP2, PPM1M, PRDM1, PREPL, PSMG1, PTPRCAP, PUS1, RBM15, RGS19, RNASET2, RNF149, ROR1, SEPTIN6, SIGLEC10, SLC22A17, SORBS1, SPG11, SPOCK2, SSH2, STK10, STK26, TCF7L2, TMEM71, TSPAN32, UBD, VNN2, ZNF358
Column: 41598_2025_14781_MOESM1_ESM.docx-0-CD69

Genes (94): ADAMDEC1, ADCY6, AKR1C3, ANKRD13A, ATP2A3, B4GALT5, C14orf132, CAPN3, CCR7, CD2, CD27, CD9, CD96, CDK12, CENATAC, CLCN7, CMBL, CMTM7, CNTNAP2, CNTRL, COCH, CORO1A, CR2, CRIP2, CSF1R, CYTH1, DENND2D, DOCK10, DPEP2, EAF2, EML4, FAM107B, FAM53B, FCRL3, FCRL5, FCRLA, FHL3, GGA2, GZMK, HCST, HLA-DMA, HLA-DOB, HLA-DRA, IL2RB, ITK, KHDRBS3, LAMP5, LGALS2, LRRFIP2, MMAB, MT1A, NFIX, OGA, OGT, OLFM1, PARP1, PARVG, PCED1B, PTPN7, PVRIG, QPRT, RAC2, RAPGEFL1, RASSF2, RBM38, RTP5, SAMSN1, SAP30, SASH3, SEMA4D, SH2D1A, SLAMF7, SLC12A9, SLC35A5, SPAG4, SPR, ST6GALNAC6, STAT1, STK4, TBC1D10C, TBC1D4, TBC1D9, TCEA3, TENT5C, TLN2, TMEM43, TNFAIP3, TNFRSF14, TP53INP1, UBE2J1, VGLL3, VPREB3, ZNF296, ZYX
Column: 41598_2025_14781_MOESM1_ESM.docx-0-AURKB

Genes (96): AKR1A1, AP1G2, ARHGAP30, ASAP2, AUTS2, CALU, CAMKK2, CARD11, CARMIL2, CD3E, CD4, CD5, CD6, CD72, CD74, CDCA7, CH25H, CHST3, CNDP2, CNKSR3, COL4A2, CPE, CRYAB, CSK, CXCL9, CXCR4, CYB561D2, CYBC1, EML1, EVL, FAM117B, FDCSP, FGGY, GIMAP4, GPX3, GRAMD4, HCLS1, HLA-DPB1, HLA-DRB4, INPP5D, IRF4, ITGAL, JSRP1, KMO, KNTC1, LCNL1, LGALS1, LPXN, LY9, MALT1, MAP3K1, MAP4K2, NCS1, NDE1, NDFIP1, NECAP2, NELL2, NFIA, NGLY1, NKTR, NQO1, NSUN5, OVGP1, PCNX1, PIM2, PLCB2, PPP1R16B, PPP1R18, PRF1, RAPGEF6, RASGRP3, RCC2, RCSD1, RESF1, RHOG, RIPOR2, RNGTT, SDF2L1, SELL, SKAP1, SLC2A8, SPIRE1, SYTL1, TAP1, TENT5A, TEX2, TIMD4, TNF, TNFRSF13C, TRA2A, TRANK1, TRPM7, TSPAN33, VAMP1, ZCCHC7, ZNF215
Column: 41598_2025_14781_MOESM1_ESM.docx-0-PNN

Genes (95): ACVR1, ADPGK, AKNA, ALDH2, AMPD1, CAMSAP2, CAVIN3, CCL19, CD19, CD22, CD37, CD40, CD7, CNN3, CTLA4, DNAJB9, DNMT1, DOCK8, E2F2, E2F5, EDEM1, EEF2K, ELL3, EOMES, EVI2B, EXOC3L4, FCMR, FCRLB, FGD3, FKBP11, GBE1, GIMAP5, GOLIM4, GPR18, GZMA, HLA-B, HLA-DMB, HLA-DPA1, HLA-F, HSH2D, IFNAR2, IGFLR1, IL32, ITGB7, KLF9, KLHL6, LAPTM5, LAX1, LTA, LYN, MFNG, NAP1L3, NAP1L5, NAPSA, NCAPD2, NFIB, NRSN2, NUP210, P2RY8, PCSK5, PGGHG, PHF11, PIK3CD, PIK3CG, PIR, PLAC9, PNMA1, PRKCH, PRKD1, PTH1R, RASAL3, RASGRP1, RASGRP2, RBM5, RMI2, RNASE6, RUBCNL, SCHIP1, SLAMF1, SLC2A6, SLC39A14, SSPN, STAP1, STAT4, SUSD3, TANC1, TBX2, TCL1A, TNFRSF17, TNFRSF25, TRAF3IP3, TXNDC11, WAS, ZBP1, ZNF503
Column: 41598_2025_14781_MOESM1_ESM.docx-0-SRGN

Genes (90): ACAP1, ADA, ADORA2A, AGAP6, ALPK2, ANTXR2, ANXA2R, APBB1IP, ARHGAP15, ASB16, BCAS4, BTN3A3, CACNB3, CAMK1G, CBS, CD38, CD48, CD52, CDR2L, CFDP1, CPNE5, CYB561A3, CYBB, DEF6, DIMT1, DNAJB4, DOCK2, EDNRA, FAM76B, FERMT3, FGD2, FNBP4, FYB1, GBP5, GMIP, GZMB, HERPUD1, HVCN1, ICAM3, IFITM3, IL2RA, IL7R, IRAG2, JCHAIN, LAG3, LAMC1, LIME1, LRRC32, LTB, LY86, LYL1, MCM5, MMP9, NKG7, OSBPL5, OSR1, PDE7A, PDGFRB, PDZRN3, PLCG2, PLCH2, PLEK, PNISR, POU2AF1, PSD4, PSORS1C1, PTGER4, RBP5, RHOQ, SEL1L3, SELENOW, SHISAL2A, SIPA1, SLC15A3, SLC7A6, SPIB, STAMBPL1, STK17B, STXBP2, SYK, SYVN1, TEAD2, TLE2, TMEM154, TNFRSF13B, WASF3, WDR75, XBP1, XRN1, ZNF524
Column: 41598_2025_14781_MOESM1_ESM.docx-0-GPR183

Genes (132): ACTB, ACTG1, ACTN1, ACTN4, AKT1, AKT2, ARPIN, ATG7, AZU1, C3, C3AR1, C5AR1, CAMP, CARD11, CASP1, CAT, CCDC25, CCL2, CCL3, CCL4, CCL5, CD177, CD274, CD44, CEBPB, CFTR, CLEC4E, CLEC6A, CLEC7A, CSF3, CTSC, CTSG, CXCL1, CXCL2, CXCL8, CXCR4, CYBB, DEFA3, DNAJB1, DNASE1, ELANE, ENO1, ENTPD4, F2RL2, F3, FCAR, FCGR2B, FGL2, GPBAR1, GSDMD, H2AX, HIF1A, HMGB1, HRG, IL12A, IL17A, IL1B, IL33, IL33R, IL36RN, IL5, IL6, ILK, IRAK4, IRF1, ITGAM, ITGB1, ITGB2, KCNN3, KLF2, KRT10, LCP1, LDLR, LPAR3, LTF, LYZ, MAPK1, MAPK14, MAPK3, MAPK7, MCOLN3, MFN1, MFN2, MMP9, MNDA, MPO, MTOR, MYD88, MYH9, NFE2L2, NFIL3, NFKBIA, NLRP3, NOX4, OPA1, ORAI1, P2RX1, PADI4, PARVB, PF4, PIK3CA, PKM, PROCR, PRTN3, PTAFR, RIPK1, RIPK3, S100A12, S100A8, S100A9, S1PR2, SELP, SELPLG, SGK1, SIGLEC14, SOCS3, SPP1, SRC, STAT3, SUCNR1, SYK, TICAM1, TIMP1, TKT, TLR2, TLR4, TLR7, TLR8, TLR9, TNF, TNFAIP3, WASL
Column: 41598_2025_14781_MOESM1_ESM.docx-1-Gene_symbol

Genes (131): ACTB, ACTG1, ACTN1, ACTN4, AKT1, AKT2, ARPIN, ATG7, AZU1, C3, C3AR1, C5AR1, CAMP, CARD11, CASP1, CAT, CCDC25, CCL2, CCL3, CCL4, CCL5, CD177, CD274, CD44, CEBPB, CFTR, CLEC4E, CLEC6A, CLEC7A, CSF3, CTSC, CTSG, CXCL1, CXCL2, CXCL8, CXCR4, CYBB, DEFA3, DNAJB1, ELANE, ENO1, ENTPD4, F2RL2, F3, FCAR, FCGR2B, FGL2, GPBAR1, GSDMD, H2AX, HIF1A, HMGB1, HRG, IL12A, IL17A, IL1B, IL33, IL33R, IL36RN, IL5, IL6, ILK, IRAK4, IRF1, ITGAM, ITGB1, ITGB2, KCNN3, KLF2, KRT10, LCP1, LDLR, LPAR3, LTF, LYZ, MAPK1, MAPK14, MAPK3, MAPK7, MCOLN3, MFN1, MFN2, MMP9, MNDA, MPO, MTOR, MYD88, MYH9, NFE2L2, NFIL3, NFKBIA, NLRP3, NOX4, OPA1, ORAI1, P2RX1, PADI4, PARVB, PF4, PIK3CA, PKM, PROCR, PRTN3, PTAFR, RIPK1, RIPK3, S100A12, S100A8, S100A9, S1PR2, SELP, SELPLG, SGK1, SIGLEC14, SOCS3, SPP1, SRC, STAT3, SUCNR1, SYK, TICAM1, TIMP1, TKT, TLR2, TLR4, TLR7, TLR8, TLR9, TNF, TNFAIP3, WASL
Column: 41598_2025_14781_MOESM1_ESM.docx-1-Ensembl

Paper: PMC12331970
